Gene lists read by software from the paper's tables and supplementary files (Rummagene). Names were converted to human gene symbols, whatever the organism studied; row order is not kept.

Genes (6): MDM4, MDM2, TP53BP1, CDKN2A, CDKN1A, TP53
Column: oncotarget-08-46348.nxml--Genes
Caption: To extend our investigations, the relationship between PARP1 status and the p**5**  The impact of PARP1-low and high mRNA expression levels in the p53 pathwayLowCDKN1ACDKN2AMDM2MDM4TP53TP53BP1

Paper: PMC5542272
